Paper: PMC9835319
Gene lists read by software from the paper's tables and supplementary files (Rummagene). Names were converted to human gene symbols, whatever the organism studied; row order is not kept.

Column: 13059_2022_2827_MOESM2_ESM.xlsx-S18-EPIC_gene
Caption: (Fig. 1A, B). For donor and sample information and regions targeted, see Additional file **2**  Additional file 2: Table S1. GTEx Donor Information and Tissue Types. Table S2. CoRSIVs targeted for Bisulfite Capture Sequencing (hg38). Table S3. CoRSIV Capture Sequencing Data QC Metrics. Table S4. CoRSIVs which failed to meet coverage criteria in all libraries (hg38). Table S5. Inter-tissue Pearson correlation coefficients across six tissues (see Fig. 3 F). Table S6. CoRSIV average methylation data for those adequately covered in all six tissues (see Fig. 1 G). Table S7. Capture efficiency data do not assocociate with Fig. 1 G clustering. Table S8. Simes CoRSIV-SNV mQTL in GTEx Data (sorted by R-Squared). Table S9. Pearson correlation coefficients for haplotype allele sum vs. CoRSIV DNA methylation. Table S10. Simes CoRSIV-SNV mQTL in USC Data (sorted by R-Squared). Table S11. Pearson correlation coefficients for haplotype allele sum vs. CoRSIV DNA methylation USC Data. Table S12. Enrichment of repeat elements in Genic CoRSIVs vs. Controls. Table S13. Enrichment of repeat elements in Genic CoRSIV mQTL slope Neg. Vs. Pos. Table S14. Enrichment of repeat elements in R-squared Q4 CoRSIV mQTLs. vs. Q1 CoRSIV mQTLs (Genic). Table S15. Enrichment of repeat elements in Genic CoRSIVs Vs. HM450K. Table S16. Tajima's D Score comparison between CoRSIVs, Controls, tDMRs, HM450k. Table S17. CoRSIV mQTL SNV association with GWAS SNVs. Table S18. EPIC Array probes overlapping known SIV regions (hg38). (Note duplication across studies.)
Genes (558): ABCA7, ABCC6, ABCC8, ACKR3, ACKR5, ACSS1, ADAM12, ADAM33, ADAMTS2, ADCY2, ADGRA2, ADGRD1, ADPGK, AEBP1, AGAP1, AGPAT2, AGPAT4, AHNAK2, AIRIM, AJAP1, AK8, AKAP10, AKAP7, ALDH1A2, ALDH7A1, ALOX15B, AMH, AMPH, ANKDD1B, ANKRD30B, ANKRD33, ANKRD33B, ARFGAP3, ARHGAP33, ARHGEF10, ARHGEF38, ARL14EP, ARPC3, ARRB2, ASAP2, ASGR2, ATG4B, ATG5, ATG7, ATP11A, ATP6V0A2, ATXN7L1, AURKC, AVL9, B4GALT1, BAIAP2L1, BASP1, BMP7, BRD7, BTN3A2, BTNL2, C2CD2, C3, C4B, C5orf52, C5orf58, CABLES1, CACNA2D4, CACNG2, CALCB, CAMTA1, CARD11, CARS2, CASR, CBFA2T3, CCDC149, CCDC152, CCDC192, CCDC3, CCDC74B, CCHCR1, CCKBR, CCNJL, CCNP, CD177, CD81, CDA, CDC42BPB, CDH23, CDH3, CDH4, CDK13, CDK18, CEACAM5, CEBPD, CELA2B, CELF4, CELSR1, CEP104, CERK, CERS3, CFAP206, CFAP74, CHD7, CHRNA2, CIITA, CIMIP4, CIZ1, CLDN3, CLIC6, CNDP2, CNGA3, COG1, COL13A1, COL15A1, COL23A1, COL4A2, COL6A2, COLEC11, COLEC12, COPS9, COTL1, CRK, CROCC, CRTC1, CSMD1, CTRC, CTSB, CYFIP1, CYP27A1, CYP2E1, CYP4F11, CYP4F3, CYP4V2, CYREN, D2HGDH, DAB2IP, DAPL1, DHFR, DHRS3, DIP2C, DISP3, DLGAP1, DLGAP2, DNAAF1, DNAAF2, DNAH1, DNAH17, DNAH5, DNHD1, DPP10, DRG2, DSCAM, DTX2, DUSP22, DUT, DYNC2I1, DYNLT1, EBPL, ELAC2, ELN, EML2, ENPP6, ENPP7, ERICH1, EXD3, EXOC1, EXOC7, FAAP20, FADS2, FANK1, FARP1, FBLN2, FBLN7, FBRSL1, FBXL18, FECH, FEZ2, FGF12, FLT3, FMNL2, FN3K, FOXP4, FOXR1, FRG2C, GAA, GABRB3, GAL, GALNT2, GAREM2, GAS7, GCH1, GCSAML, GFPT2, GIGYF1, GJA3, GLUL, GM2A, GMCL2, GORASP2, GPC6, GPR78, GRID1, GRIK4, GRIN1, GSDMD, GSTM5, GSTO2, H6PD, HAUS6, HDAC4, HDDC2, HINFP, HLA-C, HLA-DPA1, HLA-DPB1, HLA-DQB2, HLA-G, HMGXB3, HNRNPH1, HOOK2, HPSE2, IAH1, IFNLR1, INPP5A, ITGA2, ITIH5, ITPR3, IZUMO2, JAK3, JAZF1, JPH3, KCNJ11, KCNK15, KCNK5, KCNN3, KHDC3L, KIAA0319, KIF24, KIF25, KIF26A, KIRREL3, KLHL35, KLHL6, KLK15, KLRG2, LAIR1, LANCL2, LAPTM4B, LARGE1, LCLAT1, LDHAL6A, LDHC, LDLRAD3, LGALS8, LHX3, LHX4, LHX8, LIMD1, LMO7, LMTK3, LRCOL1, LRRC25, LRRC27, LY6G5C, LZTR1, MAB21L4, MAD1L1, MAFA, MAML3, MAP2K5, MAPK10, MCCD1, MED16, MEIG1, METTL16, MICAL1, MICAL3, MLLT1, MMD2, MMP17, MOBP, MORF4L1, MPHOSPH6, MPL, MRI1, MROH5, MRPL28, MSLN, MTCL3, MTPN, MTUS1, MUC21, MUC4, MYBPC2, MYH15, MYH9, MYL5, MYO15A, MYO15B, MYO16, MYOM2, MYT1L, NDUFA10, NEK6, NEK7, NFATC2, NINL, NMUR1, NOC3L, NT5DC3, NTM, NTRK3, NUBPL, NUDT12, NXN, OBI1, OCIAD2, OGDH, OPCML, OR11A1, OR1N2, OR2T7, OSBP2, OSBPL5, OTOS, OXGR1, PACRG, PACSIN2, PADI2, PADI6, PANX2, PAQR5, PARD3, PAX7, PCBP3, PCSK6, PCYOX1, PDE6B, PDE9A, PDXK, PF4, PFAS, PFKP, PGAP6, PHACTR1, PHGDH, PIAS4, PIGQ, PIK3R4, PIWIL1, PKD1L2, PKP2, PKP3, PLA2G4E, PLA2G6, PLCG2, PLEC, PLEKHA4, PLEKHF1, PLEKHG4B, PLXNA4, PM20D1, PNLIPRP2, PNMA8A, PODXL, POU5F1, PPP1R13B, PRDM7, PRDM9, PRKAG2, PRKCE, PRKCH, PRKCZ, PRKN, PRND, PRR19, PRSS23, PRSS41, PRSS50, PSD3, PSEN2, PSMC3, PSMG4, PTBP1, PTCHD3, PTGER3, PTPRN2, PTS, PXDN, PYROXD2, QTGAL, RAB10, RADIL, RAP1GAP2, RASA3, RASSF9, RFXAP, RGPD2, RGPD8, RGS14, RIBC2, RIMS4, RNF39, RNF8, RNPEP, RPF2, RPH3AL, RPS6KA2, RPS6KB1, RPS9, RPSA, RPTOR, RSRC2, RXRA, RYR1, S100A14, SAAL1, SAMSN1, SCARA5, SCNN1D, SDCBP2, SDHAF1, SDK1, SELENOK, SERPINA3, SERPINB2, SERPINB6, SETBP1, SETDB1, SGPP2, SGSH, SGSM2, SH3BGR, SH3GL1, SH3RF3, SHCBP1L, SIGIRR, SIM2, SIRT3, SLC13A4, SLC24A4, SLC25A44, SLC2A5, SLC34A1, SLC37A3, SLC49A3, SLC66A1, SLC6A18, SLC6A6, SLC7A6, SLC9A3, SLC9D1, SLCO3A1, SLFN12, SMOC2, SMOX, SMPDL3B, SMTNL2, SMYD3, SNRPN, SNTG2, SNX24, SNX29, SNX8, SORBS2, SORCS2, SPATA2, SPATC1L, SPMAP1, SPMIP3, SPRR1B, SRPRB, SULT1C2, SUN1, SVIL, SYN3, SYNJ2, TAFA5, TAOK2, TBC1D22A, TBC1D9, TBCD, TCF7L1, TCIRG1, TECTA, TEKT5, TENT4A, TEX2, THBD, THOP1, TJP3, TLX1, TMCC3, TMEM143, TMPRSS6, TMTC4, TNFAIP8, TNFSF9, TNS1, TNS3, TOP1MT, TOR4A, TPK1, TRABD, TRAPPC12, TRAPPC9, TRIM61, TRIM65, TSKS, TSPEAR, TTC3, TTC7B, TTYH3, TUBGCP5, UBE2E2, UHMK1, UMODL1, UQCC1, UROC1, USP16, UST, VAV1, VAV2, VIPR2, VIT, VOPP1, VSX2, WBP2NL, WDR25, WDR27, WDR97, WSCD1, XXYLT1, ZAN, ZC3H18, ZDHHC17, ZDHHC20, ZFAND3, ZFP57, ZFP90, ZFPM1, ZNF124, ZNF160, ZNF236, ZNF251, ZNF257, ZNF33B, ZNF354A, ZNF44, ZNF492, ZNF516, ZNF534, ZNF568, ZNF578, ZNF608, ZNF681, ZNF696, ZNF714, ZNF718, ZNF735, ZNF83, ZNF98
